Source: Rummagene, which extracts columns of genes from supplementary tables. Genes are given as human symbols even where the study used another organism, and not in the table's order.

Genes (5): PCK2, MGLL, ALDH5A1, FOLH1, PYGL
Column: v1.xml-Table_1-Crucial_Enzyme

Paper: PMC9530070
